Paper: PMC7589917
Source: Rummagene, which extracts columns of genes from supplementary tables. Genes are given as human symbols even where the study used another organism, and not in the table's order.

Column: ijms-21-07726.nxml--Predicted_Result
Caption: morphogenesis and cellular biologic processes (Figure 3; Table S5). According to the IPA study (**Table 2**)  Significant functional enrichment of the Lund groups predicted by Ingenuity Pathway AnalysisRABL6ERBB2FOXM1MITFFOXO1LIN9AREGE2F3E2fMYBL2ELAVL1HSPB1RARATAL1KDM1AESR126s ProteasomeBRD4TRAF2NSUN6S100A6CREB1TP53TRPS1NUPR1CDKN1AKDM5BE2F6ATF3CTLA4CDKN2AM phaseAlignment of chromosomesM phase of tumor cell linesCytokinesisM phase of cervical cancer cell linesCytokinesis of tumor cell linesInterphaseCell survivalCell viability of tumor cell linesCell proliferation of tumor cell linesCell viabilityG1 phaseMitotic indexCell viability of myeloma cell linesInterphase of tumor cell linesInterphase of cervical cancer cell linesCell viability of lung cancer cell linesMissegregation of chromosomesTGFB1HIF1A-AS1Segregation of chromosomes
Genes (30): AREG, ATF3, BRD4, CDKN1A, CDKN2A, CREB1, CTLA4, E2F3, E2F6, ELAVL1, ERBB2, ESR1, FOXM1, FOXO1, HSPB1, KDM1A, KDM5B, LIN9, MITF, MYBL2, NSUN6, NUPR1, RABL6, RARA, S100A6, TAL1, TGFB1, TP53, TRAF2, TRPS1
